Paper: PMC9988585
Source: Rummagene, which extracts columns of genes from supplementary tables. Genes are given as human symbols even where the study used another organism, and not in the table's order.

Column: main.nxml--Sample
Caption: cell culture medium, which were used further for toxicological experiments. This range of concentrations (**Table 1**)  Dilutions based on stock concentrationC (Control sample)C1C2C3C4C5C6
Genes (5): C2, C3, C4A, C5, C6
